Paper: PMC10761886
Source: Rummagene, which extracts columns of genes from supplementary tables. Genes are given as human symbols even where the study used another organism, and not in the table's order.

Column: 41598_2023_Article_50478.nxml--Gene
Caption: growth factor (PDGF), connective tissue growth factor (CTGF), Activated mitogen protein kinase (AMPK), COX-2, SIRT**1**  Oligonucleotides used in the qPCR analysisGAPDHBaxBcl-2Bcl-xlPAR-4SIRT1AMPKCOX-2CTGFPDGF
Genes (6): BCL2 CCN2 F2RL3 GAPDH PTGS2 SIRT1
